Paper: PMC5341377 (part 2 of 2)
Source: Rummagene, which extracts columns of genes from supplementary tables. Genes are given as human symbols even where the study used another organism, and not in the table's order.

Column: 12929_2017_326_MOESM1_ESM.xlsx-302_vs_519_I_vs_520_I-List_of_putative_target_genes
Genes (2058): REEP5, FIBIN, ARAP2, ABHD5, LAMC1, TNKS2, PARP8, SLC25A23, EFR3A, KIAA0319, BOC, LRRC10, TTLL5, HINT3, HNRNPH3, PAM, PRPF38A, ENPEP, SACS, AIG1, DTWD2, C1GALT1C1L, RFLNA, PANX1, GALNT17, LDHD, CAMK2D, TOM1L1, LASP1, PNLIPRP3, SERF1B, SSX2IP, ATP13A3, SRPRB, CD300LG, ZNF140, MS4A4A, CRY2, ZBTB9, IRF2BP2, ABT1, ZSCAN2, DUT, KLHL20, ATP6V0E1, TBC1D12, MED12L, IRAK2, CAB39L, CDK2, KMT2C, PTPRE, HK1, ZBTB43, TMEM233, EMX2, SLC25A2, SCLT1, FOXL2, CEP55, CCDC47, MTURN, AGO1, ABRAXAS2, ZNF543, CXCL14, DAD1, KLHL22, APOBEC4, CNP, MAGEH1, GGT6, FBXL7, PPP1R21, CXCL1, FAM169A, BBOF1, SNX9, PPP6R2, TNF, JPH1, VAV3, PPP1R9A, ZRANB1, CD44, PCYOX1, VDR, IHO1, BEST3, FCRLB, HDHD2, ZNF280C, AHI1, CLIC1, HSD17B11, PIP4P1, BACH1, SRSF12, TAX1BP1, PAX8, RSRP1, USP46, RASL12, ITGB2, SNAPIN, SNRK, ZSWIM5, LUC7L2, IGSF5, GPD1L, HIPK3, SART1, PLAGL2, NMUR2, DPYSL2, CAMSAP1, ERVFRD-1, PFKFB3, TMEM192, WDR37, UBE2Q2, BCL6B, UNC5CL, IFIT5, ASF1B, STX3, WHAMM, E2F1, C18orf54, BTG3, CCNA1, SPG7, TRAPPC4, CYP4A11, TNFRSF21, ASB9, TRPM1, CTSK, LAP3, GPATCH2, JRKL, ADAM18, BBX, GHITM, SLC35D3, SUSD1, FYB2, RNF149, HSDL1, SLC4A5, MEF2C, GRIA1, TBXAS1, NEO1, CMPK2, TMEM127, SKA2, POMT2, PAG1, LNX2, CDKN1A, RUNDC1, RAB6A, KLHL18, USP15, HPS5, ZNHIT6, SLAIN2, MIB1, CDC23, FBH1, CAPNS1, SRCIN1, NR2C2AP, GOSR1, TMEM26, SSH2, EBF3, CYLC1, GOLGA8A, ANKRD45, TIMP2, OPRL1, FRMD4A, SASS6, PRRX1, P2RX4, VCF2, PLA2G6, HERC3, ZBTB4, NR2F2, MFHAS1, ABCG2, TLR7, FYCO1, KRT76, NPAS2, SSH1, FAM117B, B4GALT6, CPOX, MED13L, ARHGAP12, SCCPDH, REPS2, CORO2B, NDUFB9, PFKP, CHAF1A, NIPA1, NPC2, KICS2, BCO2, KMT5C, SOX4, MPV17L, TGFBR2, HS2ST1, FAM177B, NOX4, SH3PXD2A, AP2B1, ARHGEF17, WDR26, CFAP61, MBD4, SCAMP4, TBC1D1, TAOK3, CCDC62, CD83, NDEL1, PRAP1, DKC1, CCDC32, NXF1, LRRC57, OSTM1, SMIM5, CEMIP, INTS4, FGD4, C2CD4A, HAAO, GPR161, COX10, ETNK1, MCCC2, ZNF250, UQCC6, DNAJC3, PER1, PGM2L1, UBN1, SAMTOR, P2RY14, CLSTN1, ARL8B, TTC17, CEP250, ZNF737, LYRM1, HAND2, LRIT1, USP34, NRSN1, BTG1, PLSCR4, MKRN2, CMKLR1, HEY2, GRIA2, PDGFD, KIF14, SUV39H2, CYP27B1, ERBB4, PALM2AKAP2, TMEM62, ZFYVE21, AKT1, RAD52, WEE1, NPAT, ORAI1, SUN1, CSF1, CPA3, APOBEC3H, C1QTNF6, FAM216B, SLC4A9, RSRC2, ZNF627, WFS1, CHN2, LRRC61, IER3IP1, SYNRG, UBA6, SFRP4, PGBD2, MAP1B, CAPN14, PXDN, CNTNAP3, RHOXF1, PRIMA1, DTNBP1, ZCCHC14, DENND5B, STK11IP, CNPY2, NEDD4L, BLOC1S6, SLC17A7, IFNLR1, YPEL2, GUCA1C, TFAP4, TXNIP, LDAF1, PKN2, MLLT6, RAB10, RNF114, SMOC1, CR2, SPARCL1, MAP7, TFAP2C, EEIG2, USP20, MFN2, BTBD10, MYT1, CREB5, PSG3, PIP4K2A, ZBTB7A, ARHGEF10, ZC3H14, DOK5, ARMH3, ARHGAP42, ESYT2, ARSD, ACP2, KBTBD2, ASAP2, ZNF674, MCCD1, HSD17B3, ABHD10, PSG1, HLA-F, PRR11, PUDP, KIF13A, LEFTY2, NALF1, ZFP30, ELK3, KCTD18, AUNIP, BTN3A1, RBFOX1, USP6, PLEKHS1, MYBL1, MMP23B, ZNF684, ALDH1L2, MSMO1, ANKRD10, DNAJC27, MAP10, MIMS2, DUSP2, BAG5, ZNF473, GPR45, KRTAP4-7, TENM2, KRTAP1-3, ACTR8, MSL1, TIMP3, SVIL, TNRC18, SLC49A4, SYTL4, VWA8, RHO, DLG5, STXBP5L, CRCT1, SQSTM1, WDR1, BSCL2, ABRAXAS1, GRB10, GRAMD1A, HTR2A, TOGARAM1, FLT4, NCF2, TET1, PHF12, STOM, SALL1, CTSA, ZHX2, NOL8, SRPX, SLC35F5, HABP4, SP3, EP400, XKR6, VPS35, ENDOD1, APH1A, PRRG4, ANKRD55, TCF20, VPS26A, HOXA11, KIF16B, TMTC1, HARS1, EIF2S1, MYO10, SLC6A9, BNIP3L, ZFC3H1, SDHAF2, SERPINB9, TRIP10, VLDLR, ILDR1, ZC3H12C, ATP6V1C2, NHSL3, MUC13, ANKRD50, RANBP6, CLUL1, PTHLH, MYSM1, PBRM1, PHRF1, LUM, ST3GAL5, ZC3H13, ZNF362, CAPN13, SLC35D1, DDX18, SMCR8, ABCG1, SOD2, GPD1, CRIPT, SEMA7A, ADORA2B, GABBR1, SLC16A7, PTGFRN, NRBP1, CXCL6, ZNF443, ZKSCAN4, FOXA1, TGM2, GPR12, NUTM2G, WDR73, PHKA2, MOBP, KANK4, FBXL5, CCR6, ZFP1, ITGB4, SERF1A, STAT3, BARX2, UBTD2, TMEM154, AGTR2, AGFG2, TMEM25, SLC7A2, MRPL17, BLOC1S5, TBC1D2B, PTCHD1, ZDHHC8, COX7A2L, ZNF394, CAMK2N1, ABHD14B, CFAP91, TRAF4, FAM117A, NPAP1, AKAP9, MIMS1, LMOD3, SECISBP2L, FEZ2, PHETA2, SNX31, UNC5C, C11orf58, CPEB4, DCDC2, H2BC3, SLC35E2B, E2F2, H2BC18, INPP5F, PATE2, MAPK6, SRGAP1, RASL11B, UNK, WIPF2, FBXL4, CUBN, HIP1, NUDT11, SERPINA10, HIF1AN, PCNP, TET3, LRAT, ARL11, FNDC7, HIGD1A, PKIB, KRT23, SLC46A2, COA5, PIP4K2C, GEN1, POLE3, CIDEA, MMAA, SLC20A2, MAB21L1, LIAS, ARHGAP29, PBLD, KLF3, HIP1R, MYH10, AIDA, HIF3A, PPP2R1B, NFYB, TMPRSS4, GRIN3A, EIF4G2, ACVR1, VCPKMT, AREL1, ENAM, RGPD4, CPEB1, KIAA1191, MCPH1, SETBP1, C5AR2, DCLRE1C, TMEM231, ZNF112, TMT1A, PCGF5, ATG12, HOXB13, FSTL5, ACAD9, KCTD10, PRR18, RBM25, DERL2, DMP1, NIBAN3, ARFGAP2, MACROD2, SENP1, MED8, FMOD, CA12, MAP2, POLR3G, CD69, HDAC4, FJX1, PDCD4, ZNF830, SOD1, GRAPL, IL20RB, CD109, RPL13A, BRMS1L, CSF2RA, RSF1, ITPRID1, UNC5D, ZBTB21, LRRC66, INHBC, PPTC7, ZNF583, TOB2, ZNF134, CPNE1, GIMAP8, KLF10, BTN3A2, ZC3H7B, AKTIP, CHTOP, TNN, ORMDL3, ZNF217, PPP4R4, UEVLD, ZNF2, EGR2, CEP85L, PLA1A, DAB2, EIF5A2, MBD2, ZNF502, ZNF791, ARL6IP1, NCOA7, HECA, GPR34, SEMA3C, TRIB1, TBC1D15, DMRTA2, SETD7, QTMAN, OSM, FIGNL1, PPP1R37, DAPP1, MAP3K2, KY, KRTAP10-4, PWWP3B, SERPINB8, HIVEP2, HAS2, CDC37L1, MYL12B, EVPLL, VSIG10L, SHE, MSL2, ZNF230, UBE2E2, MLH1, ASB13, MICB, CDADC1, EPS8, DDX5, KIR2DL3, EPHB4, THBS1, CLDN1, TMUB2, SI, SYT13, KCNJ8, TRAPPC14, SEMA3G, OTX1, ABCD2, MKNK1, RETREG3, CDKL2, EDNRB, ISM2, F2RL3, KREMEN1, UBXN2A, SERTAD2, CASP8, FGF5, ZC3H11A, TXNDC9, NNT, HIF1A, GOLGA7, DIS3, TXLNB, TMBIM6, PITPNA, PRKAA1, SOX1, SATL1, NAB1, CDS1, CYP4V2, RAPGEF4, HSD17B7, DPP8, ADAT2, ITGA11, RBM12B, QRSL1, PTPMT1, SYDE1, ST7L, PIK3IP1, PNKD, FGD5, PDCD1LG2, SLC6A2, MXD3, ATXN1L, CNGB3, TRPC1, LGSN, OGT, ATG101, EMC3, ZNF385A, MOG, RPS6KA1, PAIP2B, ACTN2, KIF9, PRMT6, GMNC, UBFD1, CCDC25, PAX6, HFE, TRPS1, ZKSCAN1, GLDN, PEAR1, SMARCC2, LIMA1, NFATC2IP, HORMAD2, NCAPD2, KRT12, FAM3C, CCDC172, CDC42BPA, IGF1, NLRP3, VWA5A, RAB32, KIF23, C2CD2, MANEA, LHX3, TIAM1, MEX3D, MYNN, ACSS2, ITK, MSTO1, YTHDF2, SYBU, CDCA7, MED14, LRRC45, IPO7, ALX4, TMEM45B, BCL6, TNRC6C, HOXB3, SLC25A48, NOL4L, MCC, PID1, EREG, KBTBD6, COL4A2, OPHN1, ROCK2, PSMB2, VENTX, A4GNT, PNN, F2RL2, NOL4, ATP12A, DCAF7, TEX2, BMPR2, GNG12, PHKA1, MIDN, TSG101, SERPINB13, MRPL24, TEC, SOWAHC, USP9X, CDCA4, BUD23, MTUS2, HFM1, SQOR, SWI5, HAUS6, ARHGAP8, POLK, MARK2, ZKSCAN8, TAOK2, TLX1, ATP6V1B2, FBXO27, WDR5B, TNFRSF19, C16orf89, TMEM182, NIBAN1, PPM1L, GABRE, GBP3, LRRC55, TNFRSF8, PIK3CA, TSLP, STK17B, UFD1, VCP, GNS, USP28, BCL2L15, ACTR1B, ABHD11, NPM1, GORASP2, DCAF6, ITSN2, FBXO40, MYB, APP, CENPO, ANKRD29, IRX4, SLC22A23, CLTC, WDR45, NHLH2, LHX6, CC2D1A, AFG1L, INO80, MBOAT2, COL17A1, GDAP2, DEDD, TECPR1, RPP14, NAA50, FBXO11, ZNF277, RAB6C, MCTS1, TRIM8, SCN2B, MTCH2, MYCN, UGT2B10, KLF9, RNF24, CCDC137, SNIP1, CDH13, PGBD5, APCDD1, CNOT12, DMTF1, H2BC5, KLLN, TMOD2, THAP5, ASAH1, CAPRIN2, GLS, USP32, SLC39A6, ZNRF3, TM2D2, SCN5A, MPC1, CALHM5, MAN2A2, VSX1, PLAC1, AMPD2, TSSK1B, MALT1, TMTC2, PPP1R3B, MAN1C1, BCO1, ABRA, RNF222, SLC45A2, CD177, SNRPE, MYO5C, SH2D3A, NEK9, CHRNA1, MYO19, BDH1, LPCAT2, SRRT, TNS1, KIF5B, CCND2, CHD5, ZNF317, GPLD1, CATSPER2, AK2, CIT, GDF11, MRGPRX2, ARL1, YWHAQ, SLTM, CEP120, BAMBI, PEX19, MAP3K5, FAM151B, PGM5, PAN3, CACUL1, RCHY1, TRIP11, ZNF665, UFL1, DYRK4, LCLAT1, NINL, PARP1, PTPN21, PKNOX1, MTCP1, FAABTP, BLCAP, FBXL17, GPR176, SCP2, TMPPE, ENTPD5, ERBIN, GBF1, PCDHB4, PRDM16, ADA2, MEX3A, ST8SIA2, SORL1, CXCR4, NR2C2, C6orf15, ZNF514, SPARC, PLA2G3, TNFRSF10D, SFMBT1, ZNFX1, TOX, TOX3, TGFB1I1, ACBD5, NEUROG3, MCM3, HMGN3, B3GNT5, EID2B, NDN, KDM5B, RFXAP, RFX3, ANKMY2, RBL1, SYT10, CBX1, TCF7L1, RAB7A, RELA, TP53RK, THBS2, COL5A1, KANSL1L, ARHGAP31, GIMAP5, ZNF304, GDAP1, GAB1, AIFM1, ALDH9A1, UVRAG, ARL13B, STK4, CMTR2, FASTK, CTAGE9, PTGES3, FANCD2, CDK12, IL2, RASGRP4, C3AR1, ZNF512B, EXPH5, CTAGE6, DEPDC4, MDM4, TAFA1, UHRF2, SPACA4, MKRN3, TLR4, ZFTA, ATP6V1C1, INSYN2B, EPB41L5, DCTPP1, RAB8A, KIR2DL1, BCL10, ZSCAN12, PRPF4, RASSF2, CNTN4, FOXQ1, ACVR1C, NLRC5, USP24, ZNF236, FAAP24, DPY19L3, PNPLA3, FGL2, PRDM8, MFF, SPECC1, SPOP, BNC1, RNF128, TESC, TIGAR, SMNDC1, PLEKHA2, SGMS1, RGS9BP, TVP23B, BMP8B, PRNP, TESK2, TP73, EFNA5, EIF5AL1, QNG1, ELK4, PTGDR2, ABCA10, GLE1, MTMR11, SAMD10, ZPLD1, BANK1, TXLNA, ADAMTSL5, HCFC2, C3orf18, LRGUK, SPTLC2, KLK7, LEF1, CCT5, TOPORS, RASD1, BHMT, MYLK, RAG1, PDE8A, SCAMP5, MON1B, NFIB, PLEKHG1, GCNT3, KDM1B, IGHMBP2, APOBEC3F, HNRNPUL2, GPR68, MRGPRX3, NPHP3, DPYSL5, KMO, TBC1D9, MAP3K9, TMEM186, RPRD2, GYPC, ARK2N, MREG, MAP3K7, SLC17A1, RO60, ZBTB38, FCMR, CORIN, CERCAM, TMEM140, ODF2, KDM7A, MAP6, ZBED3, PROSER3, LETMD1, PKD1, PIK3AP1, DDA1, RSBN1L, CEP164, FASLG, RSBN1, PLVAP, DHRS12, GOLGA1, ZNF597, KIAA1549, IRAK4, GP2, ESR1, FHAD1, DDIAS, MON2, MYO15A, C19orf44, RTL10, CHRNA7, CASP7, TSPAN9, C17orf100, SWSAP1, NR0B2, CT55, RADX, PTGER4, DNAJC16, HSPA8, UBQLN4, STMP1, TMEM167B, MCHR2, PXYLP1, P2RY6, OR51E1, ARL4D, FAT4, DHDDS, XRRA1, WDCP, ARHGAP5, ESS2, STX16, MFAP3L, C6orf141, CIPC, APPBP2, MYRF, GIPC2, ZNF12, PLAUR, FAM13B, YOD1, B3GALT2, RNF216, MCM7, LCE2B, MSANTD4, TRIM66, IL16, TRIM3, LAPTM4A, PLEKHG7, HS3ST4, PLA2G4B, HNRNPUL1, SRGAP3, GRPEL2, FBXO10, JAKMIP1, CCDC71L, SLC40A1, POU6F1, WDFY1, L3MBTL3, TMCC1, ZFAND4, PDCD2, MCM2, ZNF276, CARD18, KIF3B, ING1, SLC45A4, FOXJ3, MLC1, BTN1A1, WARS2, USP47, METAP1, CEP68, URGCP, TCHHL1, HSPA4L, MAP3K14, STK38L, KLHL28, ULBP2, LYST, PRR16, MFSD6, GPR6, NEUROD6, NECAP1, BIRC5, TRIM37, WDR4, CCP110, AGTR1, PLAC8, LSM14B, ITGB3, CYB5R4, RAD18, HOOK1, PLA2G4C, ATP7B, GABRR1, NTN4, TBCEL, CNRIP1, BDP1, WDR82, TIPARP, FAM78A, CSRNP3, OSR2, FAHD1, DKK1, MED17, EPC2, ZDHHC9, SAR1B, PLIN2, ORC4, ARL16, AJUBA, CROT, CANT1, POLD3, EPX, M6PR, ARHGEF11, EZH1, NELFE, ZNF71, NAGK, ELOA, ABTB1, PF4V1, IPPK, TRIM6, ZNF799, PLA2G5, JAK1, SLC25A12, THRSP, MTF1, RASGEF1A, ERLIN1, CISD1, HAUS5, NELL2, CDC40, LRIG1, PRRT2, OTUD1, REEP3, IDI2, ATF7IP2, HPCA, PTH, RSAD2, PPP1R15B, USP42, RPA2, DAPK2, PKIA, CNNM3, TMEM50A, KRT81, MVK, REPIN1, TIMM17A, TRIR, OLA1, SLC14A1, TXNDC8, UBAP1, CCDC3, ATP6V0A2, UTS2B, LAMA3, RACGAP1, CCDC121, IFNAR2, SLC16A12, RPL32, EGLN3, ALG9, USP3, H2AJ, FHIP2B, SPATA31D3, PAFAH2, SH2D7, WDFY2, SCARA5, PPP4R3B, TMEM170B, ATF6B, CEP97, PBK, LYPD8, MAP3K11, SH2D5, NFE2L1, MYT1L, FAM120A, KLHL8, SDC1, LONP2, ATP6V1D, SIRT3, MXD1, TUSC2, FOXF2, MAP3K12, ADGRD1, GLRX, CLXN, SLC29A2, BICRAL, PTDSS1, HEG1, LTBP2, CD8A, FBXL13, GCC2, NEDD4, GNPDA2, MAP7D2, CLEC4D, RFX5, NHLRC2, ZNF831, DNAAF10, PDPR, ZNF202, SRSF7, AGTPBP1, LAMP3, DOCK7, GADD45B, PIWIL2, SMAD7, GNGT2, MAP6D1, ZNF260, BLVRA, SCIMP, DPP3, SHC4, CNIH1, KRT14, SYT16, TSEN34, ZNF25, C5, ANKRD12, TMEM86A, TMEM202, NLRP12, ARL6IP4, CA10, SLC12A3, RAPGEFL1, FZD3, YWHAG, CXCL8, AKAP5, CHMP3, CAPN7, TANC2, DHX40, CASD1, CTSS, RNF121, NPFFR2, CFLAR, LGI2, MS4A10, MCL1, VAMP3, RD3, GMCL1, ZFP91, G6PC2, ATMIN, MPDU1, LMO3, CILP, COL8A2, GOLM2, HAUS8, JMJD7-PLA2G4B, RNH1, PKMYT1, C8A, ARHGEF18, NFYA, RAB24, MMP24, SOS1, ITGB8, TNFRSF10B, FRMD3, STRIP1, CBLL1, ZIM3, LPA, GOLGA8B, LYN, FRMPD2, ABHD15, PURB, SERP1, UXS1, LPXN, VPS50, PAF1, TAPT1, TRAF6, DEDD2, THAP1, SP4, QSER1, FBXO48, METTL3, TNIK, FNDC9, DNAJC9, C1orf52, CYP19A1, LCOR, LMX1A, DENND10, POC1A, MCMDC2, DCAF8, HTR1F, METTL14, PCDH20, ACTL6A, QDPR, GNPTAB, TMEM74, FOXP1, GRM5, ZFP90, ZNF148, NFIA, POLQ, ZFYVE9, RAX, RAC2, PDRG1, MYO1D, FRMD4B, AMIGO2, RAI14, TMEM267, AMER2, RRN3, HSPA13, ARHGAP24, EFHC1, HADHB, PRDM10, RORC, PRDM6, STYX, CYTH3, ITPR1, AGGF1, GJA1, BORCS7, RABGAP1, CYTH4, TACC1, FAM13C, LPGAT1, CRTC2, RNF6, RGMA, HPGD, PTK2, ZSWIM3, RBAK, E2F5, HLF, HS3ST5, DGKG, KAZN, PGRMC1, U2SURP, SUGP2, ZNF766, COMMD6, FBXO39, SAC3D1, NABP1, C21orf58, RHOC, METTL4, SGTB, KPNA2, ZNF776, ZNF596, USP31, TMEM156, FAM50B, API5, CSTB, TNFAIP1, RBBP6, LRRC20, BIRC6, KHK, RPS6KA3, SIK1, ZNF80, TRERF1, SMAD5, KIR2DS4, IGDCC3, SMCO1, SLITRK3, KIT, NPLOC4, GSTM3, GPT2, TLCD3A, RYR3, CPEB2, TPRG1L, AADACL3, BRF2, LDHAL6B, GCA, TEX15, ARX, CYB5D2, PIGO, SHCBP1, USP30, CDHR5, TXNDC17, MIOS, TARDBP, AHNAK, IL12RB2, TSPAN4, APCS, DMRT3, MMP2, ERP29, KIF26B, CSDE1, SMOC2, GLIS3, RBBP7, MRM3, TMPRSS11A, DRAM2, ANTXR2, ZNF333, IQSEC2, PDZD11, ATG2B, REL, KCNN2, CUX2, SASH1, ADAMTS18, CRTAM, SYAP1, STX12, VAPA, PTGDR, ALDOB, CAAP1, RBMS2, DAPL1, LRP4, SAP18, RND3, ALKBH4, MAPRE1, PRDM4, JPT1, PHF14, LIPI, RNF145, SLC46A3, CUL1, CLCC1, IQSEC1, FXYD6, RUNDC3A, ITPRIPL2, ENPP4, HADHA, PTPRG, PEX13, EGLN1, ABHD3, TCEAL7, SS18L1, COL4A4, ARL4C, ZDHHC14, CHRM2, ZSCAN20, AFF1, ZNF180, SDHAF3, ENPP5, CLINT1, TSHZ3, ITFG1, DRD1, ZNF266, CCDC142, GZMK, RNF150, SNX21, RBM4, PSTPIP2, TSC22D1, MUC17, CEP128, SMPD3, SGIP1, RBL2, PRR14L, HILPDA, GALK2, LYRM9, POLE4, ARHGAP30, GUCY1A1, SYT6, BMPR1A, LAMP5, HLA-E, CD36, DCLK1, ESCO2, CALCOCO2, RAB11A, SPATA31D4, HP1BP3, KLHL24, POGZ, C1QTNF3, SLC2A4, IRF9, ZNF460, SPATA31G1, LDLR, ZNF77, SINHCAF, PIGM, INTS6L, CHRFAM7A, GSTA1, TMEM100, SP140L, NEUROG1, SLC16A10, HOXD8, PRAF2, GALNT13, RBM34, PHF23, GTPBP4, LYPD6B, TNFSF11, TRAPPC2, ZNF239, TBX19, LRPPRC, PHYHIPL, MINDY2, SPRYD3, STK38, SLC2A1, RBM20, NRBP2, CSNK1G1, SUV39H1, NEUROD4, KCNK2, STXBP1, GALNT3, ADAMTS8, DUSP18, SFT2D1, IPO8, ANXA6, SYDE2, ATPAF2, PPA2, JOSD1, PHLPP2, UPF3A, IRF2, R3HDM1, DIPK1C, SNX5, RTN1, GPR180, LIMK1, TUB, TMPRSS11B, BNIP1, INSR, PRR15, LHX8, SNCA, PUF60, HPS4, TLCD5, FBXO31, MAP3K8, CAPZA1, SLC22A3, KIF5A, TMEM223, RCCD1, AGBL2, MKNK2, RALGDS, ZNF74, ZSCAN5B, CEP70, ZNF697, CCL1, ERCC4, ZNF500, PTPN4, SAXO1, MFAP5, RPS20, PALS1, KLHDC8B, ADRB1, NAGPA, GALNT16, CYP26B1, ABCE1, NR2E1, DLEC1, MCM6, EPHA2, MIGA2, ZSCAN26, FAM13A, ATL3, PPP3CA, CYS1, PDE4D, DERL1, ZNF671, DNAH12, ISM1, CSGALNACT1, SLC2A2, RBM46, OPCML, STAG1, IRF1, POFUT1, CCT7, NXPH2, CTAGE4, TDRKH, PLPPR5, PAX1, ZNF3, PTGR2, FBXL22, TACR2, PITPNB, ZNF532, CRHBP, SHTN1, DUSP8, SLAIN1, FGF9, MAT2B, KCND2, DEK, ANAPC16, SMYD2, NPY2R, DNAJB9, LEFTY1, HOXA3, DCAF5, TRIM24, RYR2, SLC60A2, SLC41A1, ATG16L1, LYPD5, FILIP1L, RTN4IP1, CREG2, PON2, NEUROG2, THRA, SYNE2, NFATC4, BCAP29, JUNB, BMP6, GRHL1, ECT2, GLO1, SLC25A45, ATAD2, STC2, NKIRAS1, RNASEH2B, ARHGAP1, SZT2, FANCM, PPP1R26, EFCAB14, CHP2, SCRN3, AARS2, SLC43A3, ALG6, CD46, TMEM168, ARHGEF40, STARD7, MCM10, XRN1, ICMT, UBC, SLC35F3, NOD1, CD320, ZNF704, KRT38, ZBTB6, PPP1R10, ZNF879, FGF19, SCUBE2, EIF2AK4, PTPN9, RAPGEF5, FBXW11, FOXG1, ZNF474, UQCRC1, F3, CHST11, RBBP9, ZNF229, PPCDC, CD164L2, MDFIC, PSD, UHRF1, BECN1, POPDC1, RNASE4, FAM120C, DPF3, TMEM106A, USP16, TUSC3, TMEM38A, SLC15A2, NR2E3, DNM1L, SPRED1, ASXL2, TBC1D2, LDLRAD3, MRPL43, PAK6, DNAJC30, PI15, PRR5-ARHGAP8, MYOZ2, MNT, BAHD1, UTP23, DCAF12, ZNF441, RAB11FIP5, UNKL, TMEM50B, ANKFY1, HRH2, AGPS, RAB34, CLEC2B, FBLIM1, AMPD3, GNB4, COX8C, RILPL1, FRMPD4, KDM2A, DELE1, MAPRE3, RELCH, CCSAP, STK33, CNOT6, SEC23A, SMIM8, ATAD3C, TRIM65, DRAM1, MYPN, ALDH5A1, FAF2, AKAP8, SETD5, PGP, CNN1, IRF8, SLC11A1, TES, PLPPR4, CEP57, MRRF, BICD2, SNAPC4, CENPQ, ARSL, N4BP2L2, DIAPH2, ULK1, AHCTF1, ACADVL, UBE3A, ADHFE1, RBM44, BHLHE41, TRPV6, REEP1, PLCL1, TCEAL1, FUCA2, GAPVD1, LNPK, CENPN, TIMM8A, GOLM1, SEL1L, KATNAL1, RAB3GAP1, ACSBG2, SUMF1, HBP1, RDH11, TOM1L2, KLRD1, C9orf40, EFCAB5, ZXDC, KMT2B, APPL1, SEMA4B, ANKRD54, SOBP, PIGS, FAM177A1, BCLAF1, SLC22A5, TTC38, COBLL1, GALNT15, TAGAP, KLHL15, MASTL, PLEKHA3, KCNC2, OTUD7B, LAGE3, NETO2, AQP1, GNB5, C18orf32, C3orf38, MAML3, PPP3R2, BROX, CYBB, KLHL2, ZNF629, ATM, IRF5, FAM219B
